Gene lists read by software from the paper's tables and supplementary files (Rummagene). Names were converted to human gene symbols, whatever the organism studied; row order is not kept.

Genes (1127): ABCA1, ABCA10, ABCA6, ABCA8, ABCA9, ABCC6, ABCC9, ABI3BP, ABLIM1, ABLIM3, ACACB, ACADS, ACKR1, ACKR3, ACOT1, ACSL1, ACSM5, ACSS2, ACTA2, ACTC1, ACTG2, ADAM33, ADAMTS1, ADAMTS10, ADAMTS5, ADAMTSL4, ADCY5, ADCY6, ADCY7, ADCYAP1R1, ADH1B, ADH1C, ADIPOQ, ADM, ADRA2A, AGPAT2, AGT, AGTR1, AHNAK, AIF1L, AIFM2, AIRE, AKAP12, AKAP13, AKNA, AKR1C1, AKR1C2, AKR7A2, ALDH1A1, ALDH1A2, ALDOC, ALKBH2, AMOTL2, AMPD1, ANGPT1, ANGPTL1, ANGPTL2, ANGPTL4, ANKRD29, ANKRD44, ANKRD65, ANO6, ANO8, ANTXR2, ANXA1, AOC3, AP1M2, AP1S1, APBB1IP, APCDD1, APLNR, APOC1, APOD, APOL6, APOLD1, AQP1, AQP5, AQP7, AR, ARHGEF15, ARHGEF16, ARHGEF6, ARHGEF7, ARL2BP, ARL9, ARPP21, ARRDC3, ASCL2, ASPH, ASPN, ASPNAT, ATAD3C, ATF3, ATP1A2, ATRNL1, AXIN2, AZGP1, BACE2, BACH2, BAIAP2, BAIAP2L1, BASP1, BCL11B, BCL6, BCL9L, BEND5, BEX2, BEX3, BHMT2, BICDL1, BMF, BOK, BOLA2, BTAF1, C11orf21, C11orf96, C14orf180, C16orf54, C1QTNF1, C1QTNF12, C1QTNF3, C1QTNF7, C1QTNF9B, C1S, C1orf115, C20orf204, C3, C6, C7, CA4, CADM3, CALB2, CALCRL, CALML3, CALML5, CALN1, CAMK2B, CAMK4, CAPSL, CASQ2, CAV1, CAV2, CAVIN1, CAVIN2, CBL, CCDC106, CCDC69, CCDC74A, CCDC74B, CCDC8, CCDC80, CCL13, CCL14, CCL17, CCL18, CCL19, CCL2, CCL21, CCL22, CCL24, CCL25, CCL8, CCN1, CCN2, CCN5, CCND1, CCNL1, CCR2, CCR4, CCR5, CCR7, CCR9, CD19, CD1A, CD1B, CD1C, CD1E, CD22, CD247, CD248, CD27, CD28, CD300LG, CD302, CD34, CD36, CD38, CD3G, CD40LG, CD44, CD5, CD6, CD69, CD79A, CD8A, CD93, CDC50B, CDH1, CDH2, CDH4, CDH5, CDHR1, CDKN2B, CDO1, CELF2, CEMP1, CEP85L, CERCAM, CES1, CFAP144, CFD, CH25H, CHD1, CHRDL1, CHRM4, CHRNA3, CIART, CIDEA, CIDEC, CILP, CITED2, CKMT2, CLCNKB, CLDN5, CLDN7, CLDN8, CLEC3B, CLMP, CLSTN2, CLTA, CNN1, COL11A1, COL15A1, COL1A1, COL1A2, COL26A1, COL2A1, COL3A1, COL5A2, COL5A3, COL6A3, COL6A6, COL9A2, COL9A3, CPA3, CPED1, CPLX1, CPM, CPNE5, CPXM2, CR2, CRABP2, CRACDL, CRAT, CRIPTO, CRISPLD2, CRYAB, CSF2RB, CSN2, CSRNP1, CST3, CST7, CTC1, CTIF, CTLA4, CTSK, CX3CL1, CXCL14, CXCL2, CXXC5, CYBRD1, CYP2U1, CYP2W1, CYP4B1, DAAM2, DACT1, DAPK1, DCHS1, DCN, DDR2, DDX39B, DDX3X, DDX3Y, DEFA1, DEFA1B, DEFA6, DEPP1, DES, DGAT2, DGKA, DHCR24, DIPK2B, DIXDC1, DLC1, DLX5, DNM1, DNTT, DOC2B, DOCK10, DOCK11, DOCK8, DPCD, DPT, DPYS, DPYSL3, DSG3, DST, DUOX1, DUOXA1, DUSP1, DUSP10, DUSP23, DUSP6, DUSP9, DYNC1LI2, DYNLT2B, EBF1, EBF2, ECE1, ECM1, ECM2, EDEM1, EDF1, EDN1, EDN3, EDNRB, EEIG1, EEPD1, EFEMP1, EFNA1, EGFL6, EGR1, EGR2, EGR3, EHD2, EIF1AY, ELANE, ELFN1, ELN, ELOVL4, ELOVL5, EMCN, EMILIN1, EMP1, ENO3, EPAS1, EPB41, EPB41L2, EPCAM, EPHA1, EPHB6, EPHX3, EPS8, ESPN, ETNK2, ETS1, EVA1A, F10, F13A1, F3, FABP4, FAH, FAM107B, FAM110D, FAM180B, FAM20A, FASN, FBLN2, FBLN5, FBN1, FBN3, FBXL12, FCER2, FCN2, FCRLA, FDCSP, FERMT2, FGF10, FGF17, FGF7, FGFBP2, FGFR1, FHL1, FHL5, FILIP1L, FMO2, FNDC4, FOS, FOSB, FOXC1, FOXE1, FOXN1, FOXO4, FOXP3, FOXQ1, FSTL1, FSTL4, FXYD1, FYB1, FYCO1, FYN, FZD4, FZD8, G0S2, GAA, GAB2, GABBR1, GADD45G, GADD45GIP1, GAL3ST3, GALNT15, GALNT16, GALNT17, GALNT7, GALNT9, GAMT, GARIN5A, GAS2, GAS6, GASK1B, GBP2, GBP5, GCNT4, GDF10, GDPD5, GEM, GFI1, GFPT2, GIMAP4, GIMAP7, GIPC3, GJB5, GLCCI1, GLYAT, GMDS, GNE, GNG2, GNPDA1, GOLM1, GOLT1A, GP1BB, GPAM, GPBAR1, GPC1, GPC3, GPC4, GPD1, GPNMB, GPR143, GPR146, GPR15, GPR174, GPR183, GPX3, GRAP2, GRK5, GSN, GSTM1, GSTM5, GYG2, GZMK, HAND2, HAO2, HBA2, HBB, HBEGF, HDAC7, HEG1, HEPACAM, HES1, HES6, HID1, HIPK1, HIPK2, HK2, HLA-DOB, HLA-DQA2, HNMT, HNRNPU, HOMER3, HRAS, HRCT1, HS3ST6, HS6ST2, HSCB, HSD11B1, HSD17B14, HSPA12B, HSPB2, HSPB6, HSPB7, HSPG2, HTRA3, ICAM3, ICAM4, IGDCC3, IGF2, IGFALS, IGFBP2, IGFBP5, IGFBP6, IGLL5, IGSF9, IKZF1, IKZF3, IL16, IL17RE, IL2RB, IL33, IL7R, INAFM2, INHBB, INKA1, IRAG1, IRF4, IRF6, IRX2, IRX3, IRX4, ISG15, ISYNA1, ITGA4, ITGA7, ITGA8, ITGAL, ITGB1, ITGB1BP1, ITGB7, ITIH1, ITIH5, ITK, ITLN1, ITM2A, JAG2, JUN, JUNB, KANK3, KANK4, KAT2B, KAZALD1, KCNA3, KCNAB1, KCNIP2, KCTD1, KDF1, KDM5D, KDM6A, KHDRBS3, KIF12, KIF21B, KIF26A, KLB, KLC3, KLF13, KLF2, KLF4, KLF7, KLHDC9, KLHL31, KLHL6, KLK8, KLRG2, KREMEN1, KREMEN2, KRT1, KRT14, KRT15, KRT16, KRT18, KRT19, KRT8, KRT9, KRTAP5-9, KRTDAP, LAD1, LAMA2, LAMA4, LAMP5, LARGE2, LAT, LAX1, LDB2, LDHD, LEF1, LENG8, LEP, LGALS12, LGALS7, LGI3, LGI4, LHX6, LIG4, LIPE, LMO1, LMO3, LMOD1, LOC102723407, LOC102724971, LOX, LPL, LRCOL1, LRP1, LRP3, LRRC32, LRRC56, LRRN4CL, LSR, LTB4R, LTBP4, LTF, LUM, LY6G5B, LY6K, LYNX1, LYPLA2, LYST, LYVE1, LYZ, M1AP, MAB21L1, MACROH2A2, MAFK, MAML2, MAN1A1, MAN2A2, MAOB, MAP3K3, MAPK8IP3, MARCO, MATN2, MCAM, MCHR1, MDK, MDM4, MEDAG, MEIG1, MEOX1, MEOX2, MFAP4, MFAP5, MGLL, MGP, MGST1, MICAL1, MLXIPL, MMD, MME, MMP19, MMP2, MMP28, MMRN1, MMRN2, MOCS1, MPO, MRAP, MRAS, MRGPRF, MRPL14, MS4A1, MSRB3, MSX1, MT-ATP8, MT-CYB, MT-ND1, MT-ND2, MT-ND4L, MT-ND5, MT-ND6, MT1A, MT1M, MTARC1, MTURN, MUC3A, MXD1, MYADM, MYBPC2, MYCBP2, MYCT1, MYH11, MYO10, MYO15B, MYO18A, MYOC, MYOM1, MYZAP, MZB1, NBEAL2, NBPF8, NCOR2, NECTIN1, NEFM, NEIL1, NENF, NEO1, NES, NFATC3, NFKBIZ, NID1, NKAIN4, NKTR, NKX2-4, NLRC3, NMB, NME1, NMUR2, NNAT, NOXA1, NPC2, NPFFR2, NPIPB5, NPM2, NPM3, NPNT, NPR1, NPR2, NPR3, NPTX1, NPY1R, NR2C2, NR2F1, NR4A1, NR4A2, NR4A3, NRCAM, NRN1, NT5E, NTF4, NTN1, NTRK2, NUDT14, NXN, OGDHL, OGN, OLFM1, OLFM2, OLFML3, OMD, OR2I1, OSR1, OSR2, OVCA2, P2RY10, P3H2, PACSIN3, PALMD, PARP15, PAX1, PAX9, PC, PCK1, PCOLCE, PCOLCE2, PCSK5, PDE2A, PDE3B, PDE7B, PDGFA, PDGFD, PDGFRA, PDGFRB, PDK4, PEAR1, PECAM1, PECR, PELI2, PERP, PFKFB1, PFKFB3, PGF, PGM1, PHEX, PHLDA3, PHLDB1, PHPT1, PI16, PI3, PIK3C2B, PIK3CG, PIP4P2, PITPNM2, PKN3, PKP1, PKP3, PLA2G2A, PLA2G4A, PLAAT3, PLAAT5, PLAC9, PLAGL1, PLAT, PLCB4, PLCL1, PLD6, PLEK2, PLIN1, PLIN4, PLIN5, PLN, PLPP3, PLPP7, PLTP, PLXDC1, PLXNA4, PLXND1, PMEPA1, PMVK, PNCK, PNMA8A, PNMA8B, PNPLA2, PODN, POSTN, POU2AF1, POU2AF3, PPARG, PPP1R12B, PPP1R14A, PPP1R15A, PPP1R16B, PPP1R1A, PRAME, PRDX5, PRELP, PRG4, PRKAR1B, PRKAR2B, PRKCB, PRKCG, PROCR, PRR33, PRRT4, PRSS12, PRSS8, PRTN3, PSAT1, PSD4, PSMG3, PTGER3, PTGIS, PTH1R, PTK2B, PTMS, PTPN11, PTPN22, PTPRC, PTPRCAP, PTPRS, PXDN, PYCR1, PYGL, PYGM, RAB25, RAG1, RAG2, RAI2, RAMP1, RASD1, RASGRF2, RASGRP1, RASGRP2, RASSF6, RBL2, RBM33, RBP1, RBP4, RBP5, RDH5, RECK, RERGL, RESF1, RETSAT, RFLNB, RGS11, RGS12, RHOB, RHOC, RHOJ, RHOQ, RNF125, RNF187, ROBO4, RORC, RPL22L1, RPL24, RPL36, RPL36A, RPL38, RPLP1, RPS19, RPS2, RPS4Y1, RPSA2, RRAD, RSPO3, RTN4, RTN4RL2, RXRG, S100A13, S100A14, S100A16, S100A2, S100B, S1PR1, SAA1, SACK1H, SAT1, SATB1, SBF1, SCARA5, SCD, SCGB3A1, SCX, SDC1, SDC2, SDSL, SEC24C, SECTM1, SELENBP1, SELENOP, SELP, SEMA3B, SEMA3C, SEMA3F, SEMA3G, SEMG1, SEPTIN5, SEPTIN6, SERINC2, SERPINA5, SERPING1, SESTD1, SFN, SFRP1, SFRP2, SGCG, SGK2, SH2D1A, SH3BP5, SH3D19, SIK2, SIT1, SIX1, SIX4, SLA, SLAMF1, SLAMF7, SLC12A6, SLC14A1, SLC16A11, SLC16A2, SLC16A7, SLC18A2, SLC19A3, SLC22A3, SLC24A3, SLC25A25, SLC29A1, SLC29A4, SLC34A2, SLC35E2B, SLC4A11, SLC52A1, SLC6A1, SLC6A8, SLC7A10, SLC7A3, SLC7A6, SLC7A8, SLCO5A1, SLFN5, SLIT1, SMARCC2, SMC4, SMIM1, SMOC2, SNAI1, SNCG, SNRK, SNRPE, SOCS3, SOD3, SOHLH1, SORBS1, SORBS2, SP6, SPARC, SPARCL1, SPINT2, SPNS2, SPON1, SPRR1A, SPRY1, SPRY2, SPTBN1, SRPX, SRPX2, SSC5D, SSTR3, ST14, ST3GAL1, ST6GAL1, ST6GALNAC6, STAP1, STAP2, STARD8, STAT5B, STEAP4, STK32B, STX11, SUN2, SURF2, SUSD4, SVEP1, SYCE1L, SYNE1, SYNE3, SYNPO, SYNPO2, SYT1, SYTL4, TACC1, TACR1, TAGAP, TAGLN, TBC1D14, TBC1D16, TBX1, TBX3, TCEAL7, TCERG1L, TCF7, TEK, TEKT2, TENM1, TESC, TF, TFAP2A, TFDP3, TFPI, TGFBI, TGFBR2, THBD, THBS1, THBS2, THEMIS, THRSP, TIGIT, TIMP3, TIMP4, TINAGL1, TLN1, TLX1, TM4SF1, TMC8, TMEM100, TMEM119, TMEM132C, TMEM140, TMEM163, TMEM171, TMSB4Y, TMT1A, TNC, TNFAIP3, TNFRSF13B, TNFRSF13C, TNFRSF17, TNFRSF1B, TNFRSF21, TNFSF10, TNMD, TNS1, TNXB, TOMM6, TOX, TOX2, TPM2, TPPP3, TPSAB1, TRAF1, TRARG1, TRAT1, TRIM29, TRIP6, TSHZ2, TSPAN13, TSPAN7, TTC24, TTK, TTLL3, TUBB2B, TUSC3, TWIST2, TXNIP, TYRO3, UBAC1, UBD, UCP1, UNKL, USP34, VAMP1, VAMP8, VEGFD, VIT, VPREB3, VSIG8, VWF, WASF3, WDR72, WFDC2, WNK2, WNT11, WNT2, WNT4, WNT5B, WSCD1, XBP1, XCL1, XG, ZC3H12A, ZCCHC24, ZEB1, ZFP36, ZFP36L2, ZFX, ZMIZ1, ZNF750
Column: 41598_2025_30864_MOESM4_ESM.csv--Unnamed_0

Paper: PMC12789674
